Paper: PMC11770114 (part 2 of 2)
Source: Rummagene, which extracts columns of genes from supplementary tables. Genes are given as human symbols even where the study used another organism, and not in the table's order.

Column: 42003_2025_7571_MOESM3_ESM.xls-Figure_5C-Gene_names
Genes (188): ACTA1, ACTA2, ACTB, ACTBL2, ACTG1, ACTN1, AIF1L, ALB, ANXA5, AP2S1, ARF3, ARF4, ARHGAP1, ARHGEF2, ARPC1B, ARPC2, ARPC3, ARPC4, ARPC5L, ATXN2L, BCLAF1, CAD, CALM1, CAPRIN1, CAPZA1, CAPZA2, CBLN4, CFAP54, CFL1, CLDN6, CLTC, CNTNAP4, CSTA, CWC22, CWC27, DBN1, DDX39B, DDX3X, DIRAS2, DLST, DNAJA1, EEF1A1, EEF1A2, EEF1B2, EEF1D, EEF1G, EIF4A1, EIF4A3, EIF4G1, EIF4G3, EIF5AL1, ELOB, ERH, FAM184B, FASN, FAU, FEN1, FLNA, FLNB, FUS, GAPDH, GPC4, H2AC20, H2BC21, H3-3B, H4C16, HBA2, HBE1, HNRNPA1, HNRNPA2B1, HNRNPAB, HNRNPD, HNRNPF, HNRNPK, HNRNPU, HSP90AA1, HSPA2, IDH1, IL16, ILF2, IQGAP1, L1TD1, LDHB, LRRC59, MAP1LC3B, MAP4, MARCHF10, MARCHF7, MATR3, MGST3, MYH10, MYH11, MYH14, MYH9, MYL12B, MYL6, MYL9, MYO18A, MYO5A, MYO5B, NES, NLRP7, NME1, OAT, PAICS, PARP1, PAWR, PCDHAC2, PCM1, PEX26, PFN1, PIP, PMFBP1, POTEE, PPP1CB, PRPF8, PRRC2A, PRRC2C, RAI14, RANBP2, RBMX, RPL12, RPL22, RPL23, RPL27, RPL27A, RPL3, RPL31, RPL34, RPL35, RPL35A, RPL36, RPL36AL, RPL37, RPL37A, RPL4, RPLP1, RPLP2, RPS10, RPS12, RPS13, RPS14, RPS15, RPS15A, RPS16, RPS17, RPS18, RPS19, RPS20, RPS23, RPS24, RPS25, RPS26, RPS3, RPS7, RPSA, SARNP, SERPINH1, SFPQ, SLC25A6, SLC2A1, SNRNP200, SNRPD2, SNRPD3, SPICE1, SPTAN1, SPTBN1, SRP14, SSBP1, SUB1, SVIL, TARDBP, TERT, THRAP3, TJP1, TMOD3, TPM1, TPM2, TPM3, TRAP1, TUBA1A, TUBB2A, TUFM, UQCRC2, USP10, XPNPEP3, YWHAZ, ZCCHC3

Column: 42003_2025_7571_MOESM3_ESM.xls-Figure_6B-GeneID; 42003_2025_7571_MOESM3_ESM.xls-Figure_6B-Gene_name
Genes (1273): AACS, AAK1, ABAT, ABCA7, ABCC1, ABCD4, ABHD12, ACACB, ACO1, ACOT8, ACOX1, ACSF2, ACSL3, ACTN1, ADAMTS20, ADCK1, ADCYAP1R1, ADGRB2, ADNP, ADPRH, AFG2B, AGO1, AGO3, AGPAT5, AHDC1, AIMP1, AIRIM, AK4, AK7, AKAP9, ALG13, ALKBH8, ALPK3, ANAPC16, ANK1, ANK2, ANK3, ANKDD1A, ANKHD1-EIF4EBP3, ANKIB1, ANKMY1, ANKRD10, ANKRD12, ANKRD29, ANKRD42, ANKRD6, ANKS3, ANLN, ANO4, ANXA6, AOPEP, AP1G1, AP2A2, AP3B2, APBB2, APC, APC2, APCDD1, APEX1, APLP1, ARFGAP3, ARHGAP12, ARHGAP39, ARHGAP4, ARHGAP44, ARHGEF6, ARHGEF9, ARL13B, ARL14EP, ARMC10, ARMC9, ARMCX4, ARNT2, ARPC1B, ARRB1, ASAP1, ASH2L, ASTE1, ASTN2, ATAD2, ATAT1, ATG10, ATG12, ATG13, ATG7, ATG9A, ATP2C1, ATP5MC1, ATP6V0A1, ATP9A, ATRIP, ATXN2, ATXN2L, ATXN3, ATXN7L1, AUTS2, B3GALNT1, B4GALT4, B4GALT6, BACC1, BACE1, BAG6, BAHD1, BANK1, BBS1, BCAT2, BCL2L13, BCS1L, BDP1, BEND7, BICDL2, BIN1, BLCAP, BLTP2, BNC2, BOK, BOLA2-SMG1P6, BORA, BPTF, BRCA1, BRD1, BRD10, BRD9, BRF1, BRIP1, BRME1, BRMS1L, BRPF1, BRPF3, BRSK2, BRWD1, BTN2A2, C11orf68, C14orf39, C16orf46, C16orf96, C1orf116, C1orf50, C21orf58, C3orf18, C8orf88, CACFD1, CADM1, CALCB, CALM2, CALML4, CAMTA1, CAPN12, CAPRIN2, CAPS2, CARD11, CARF, CASP10, CCDC110, CCDC136, CCDC14, CCDC150, CCDC157, CCDC180, CCDC183, CCDC24, CCDC32, CCDC40, CCDC66, CCDC78, CCDC82, CCHCR1, CCM2L, CCND3, CCNJ, CD151, CD320, CD44, CD47, CDC25C, CDC42SE1, CDH11, CDK16, CDK5RAP1, CDKL3, CELF1, CELF5, CEMIP2, CENPN, CEP164, CEP192, CEP290, CEP295, CEP57L1, CEP63, CERS4, CFAP119, CFAP20DC, CFAP210, CFAP263, CFAP46, CFAP95, CFAP96, CHD4, CHD9, CHEK1, CHN1, CHST8, CHURC1-FNTB, CIT, CLCN2, CLCN3, CLHC1, CLTCL1, CMC2, CNNM3, CNOT1, CNOT2, CNP, COASY, COBL, COCH, COL13A1, COL18A1, COL25A1, COL26A1, COPB1, COPS2, COPS7A, COQ7, COX10, CPEB4, CPNE1, CPNE3, CPNE7, CPSF6, CPT1C, CREB1, CREB3L4, CREBBP, CROCC, CRYZL1, CSNK2A1, CTBS, CTDSP2, CTNND1, CTU2, CWF19L1, CYBC1, CYP20A1, CYTH2, DAB1, DAG1, DAGLB, DALRD3, DAPK2, DBI, DBNDD2, DCAF8, DCLK1, DCLRE1C, DCTD, DCTN1, DCUN1D2, DCUN1D4, DDHD2, DDIAS, DDR1, DDX11, DDX55, DEF8, DENND10, DENND4A, DERA, DGKZ, DGUOK, DHTKD1, DHX33, DHX8, DIAPH2, DIP2A, DISC1, DISP1, DLST, DMKN, DMPK, DMTF1, DMXL1, DNAAF4, DNAJB6, DNAJC19, DNASE1, DNASE1L1, DNASE2, DNM1L, DNMT1, DOCK1, DOCK6, DOCK9, DOP1A, DPH3, DPP10, DPP8, DPPA4, DRC8, DRG2, DROSHA, DSN1, DTX1, DTX2, DTX3, DUS4L, DVL2, DYNC2LI1, DYRK3, E2F5, EAF2, EBPL, ECHDC2, ECT2, EDIL3, EEF1D, EEF2KMT, EEFSEC, EFR3B, EGLN1, EHBP1, EHBP1L1, EHMT1, EI24, EIF4G1, EIF4G3, ELAC1, ELMOD3, ELN, ELOC, ELOVL1, ELP6, EMC10, EMC4, EML1, EML2, EML3, ENDOV, ENKD1, ENOSF1, ENSA, ENTPD6, ENTR1, EP400, EPB41L1, EPB41L2, EPS15L1, ERMARD, ESPN, ETAA1, EXD2, EXO5, EXOC2, EXOC6B, EXOG, EXT2, EXTL3, EZH1, EZH2, FAM120A, FAM131A, FAM13A, FAM149B1, FAM168A, FAM193B, FAM221A, FAM222B, FAM228B, FAM3A, FANCI, FARP2, FASTKD1, FBF1, FBN3, FBRS, FBXO38, FCHO1, FERMT1, FGFR4, FGGY, FHAD1, FIGNL1, FIZ1, FKTN, FLT1, FNBP1, FOXN2, FOXP1, FRMD4A, FTCD, FUZ, GABRA5, GAK, GAL3ST1, GALNT8, GAPVD1, GARIN5A, GAS2L1, GATAD2A, GATD1, GCOM1, GDPD1, GDPD2, GDPD5, GEMIN2, GEMIN8, GFAP, GGA1, GIGYF2, GINS1, GIPC1, GLB1, GLB1L3, GLS, GLS2, GLT1D1, GLYATL1, GMIP, GNG2, GNG4, GOLGB1, GORAB, GPR108, GPS1, GPSM2, GRB10, GRIK4, GRIP1, GSDME, GSTM1, GTF2H2C, GTF3C1, GTPBP10, GTPBP3, GUCD1, GXYLT1, HACE1, HAP1, HDAC11, HDAC8, HDHD5, HDLBP, HDX, HEATR3, HERPUD2, HEXD, HFM1, HIPK2, HLA-DQB1, HLTF, HMG20B, HMGN1, HMMR, HNRNPM, HNRNPR, HROB, HSD11B1L, HSD17B6, HSPA12B, IAH1, ICA1, IDE, IDH3A, IDH3G, IFT122, IFT172, IFT22, IFT46, IGSF5, IKZF1, IKZF4, IL17RB, IL20RA, IMMP2L, IMPA1, INO80E, INPP5J, INPP5K, INTS11, INTS14, INTS9, INVS, IP6K2, IQSEC2, ITGA2B, ITGA7, ITGB1, ITGB1BP1, ITPR3, JAKMIP3, KANK2, KANSL1, KANSL2, KANSL3, KATNAL2, KATNIP, KBTBD2, KBTBD3, KCNC4, KCNE3, KCNG1, KCNK2, KCNN1, KCNT2, KCTD20, KDM6A, KHK, KIAA1191, KIAA1217, KIF21A, KIF24, KIFC3, KLC1, KLHL12, KLHL2, KLK8, KLRG2, KRT8, KRTCAP3, L3MBTL1, LARP1B, LARP4, LARP7, LBR, LCOR, LDAH, LEMD1, LGALS8, LHFPL1, LIAS, LIAT1, LIMCH1, LIN54, LIPE, LMTK2, LONP2, LRP8, LRRC20, LRRC37B, LRRFIP1, LRRFIP2, LRRN3, LTA4H, LTBP1, LTBP4, LUC7L3, LYSMD4, LZTR1, MACC1, MAGED2, MAGI2, MAGI3, MAN2A2, MAN2C1, MAP2K5, MAP3K6, MAP4, MAP4K4, MAP7, MAPK10, MAPK3, MAPK8, MAPK8IP3, MAPKAP1, MARF1, MARK3, MARS1, MARVELD2, MATN2, MATR3, MBD5, MCM8, MDM4, ME2, MEAK7, MED12, MED13L, MED14, MED15, MEF2A, MEIOC, MEIS3, MELK, METTL16, METTL17, METTL21A, METTL22, METTL25B, MFGE8, MFN2, MGAT5B, MGST1, MIB2, MICOS10-NBL1, MICU3, MIF4GD, MIIP, MIOS, MIPOL1, MIS12, MKNK2, MLH3, MLLT10, MOB1B, MOCOS, MOCS1, MOGS, MON1A, MON2, MORN1, MPHOSPH9, MPST, MPV17, MPZL1, MRPL55, MRPS15, MRPS33, MRPS35, MSH5, MSH6, MSI1, MTCL1, MTMR12, MTMR2, MTMR7, MUC3A, MVK, MX1, MYEF2, MYH14, MYLIP, MYLK, MYO15B, MYO18B, MYO19, MYO3A, MYO5A, MYO6, MYO7A, N4BP2, N4BP2L2, NAA40, NAB1, NAE1, NAPG, NASP, NBEAL2, NBN, NBPF12, NCBP3, NCOR1, NDRG4, NDUFAF5, NDUFAF6, NDUFAF7, NECAB2, NECAB3, NEK6, NEK9, NELL2, NEMP1, NF2, NFATC1, NFATC3, NFE2, NFKB2, NFRKB, NINL, NKD2, NME6, NOD1, NPHP1, NPIPB4, NPRL3, NR1H2, NR2C2, NRCAM, NRIP1, NRXN2, NSD2, NSRP1, NT5C2, NTAQ1, NTM, NUDT2, NUDT4, NUDT6, NUDT7, NUMA1, NUP62CL, NUP88, NYAP1, OBSCN, OCRL, ODAD1, ODF2, OMA1, OPA1, OPN3, ORMDL1, OSBPL2, OSBPL6, OTUD7A, P2RX2, P4HA1, PACRGL, PALM2AKAP2, PAN3, PARD3, PARP8, PARPBP, PARVG, PATZ1, PAXX, PBRM1, PCBP3, PCED1A, PCM1, PCNX1, PDCD6, PDE9A, PDIA5, PDIK1L, PDK1, PDLIM5, PDP1, PDPR, PER3, PEX13, PFDN5, PFKM, PGAP2, PGGHG, PGS1, PHACTR2, PHACTR4, PHB1, PHC1, PHF20, PHF20L1, PHF21A, PHGDH, PHYHD1, PIAS2, PIF1, PIGF, PIGP, PIK3R2, PIK3R5, PILRB, PIP4P2, PISD, PKD2, PKP4, PLA2G4C, PLAGL1, PLBD1, PLCB4, PLEC, PLEKHA5, PLEKHB2, PLEKHH3, PLPP1, PLS1, PMM2, PNPLA8, PNPO, POFUT2, POGZ, POLD1, POLG, POLK, POLL, POLQ, POMK, POMT1, POSTN, PPARGC1B, PPCDC, PPFIA4, PPHLN1, PPIP5K1, PPM1A, PPP1R12B, PPP1R13L, PPP1R21, PPP2R5A, PPP3CB, PPP6R2, PRDM11, PRDM15, PRELID2, PRELID3A, PRKD3, PRMT3, PROCA1, PRORP, PROSER3, PRP4K, PRPSAP2, PRR11, PRR13, PRR14L, PRR5-ARHGAP8, PRRG3, PRUNE1, PSMD6, PSME3IP1, PSTPIP2, PTBP3, PTER, PTGES3, PTK2, PTOV1, PTPN13, PTPN3, PTPN5, PTPRN2, PTPRU, PUF60, PUM1, PVR, PWWP2A, PXK, PYCR1, PYCR2, R3HDM1, R3HDM2, RAB29, RABGAP1, RABGEF1, RABL2A, RACK1, RAD51, RAD51AP1, RAD51D, RAD52, RANBP17, RANBP3, RANGAP1, RAP1GAP2, RAPGEF2, RARG, RASSF7, RBBP8, RBFOX3, RBM12B, RBM39, RBM4, RBM5, RBM6, RDH16, RECQL, REPIN1, RERE, RET, REX1BD, REXO2, RHBDF2, RHOT1, RIBC1, RIC3, RIMS3, RINT1, RIOK3, RMND1, RNASEK, RNF14, RNF144A, RNF146, RNF167, RNF182, RNF212, RNF38, RNF44, RNGTT, RNLS, ROBO2, RPE, RPL11, RPL22, RPL37A, RPP14, RPP21, RPS3, RPS6KA4, RPS6KC1, RPUSD3, RREB1, RSKR, RSPO4, RSRP1, RTCA, RTKN2, RTN2, RUFY2, RUNX1T1, RWDD3, SAMHD1, SAP130, SCAF4, SCARB1, SCARB2, SCMH1, SCN8A, SCPEP1, SCRIB, SCRN2, SDR39U1, SEC11A, SEC22C, SEC24B, SEC61A2, SEMA4C, SEMA4F, SENP1, SENP2, SENP5, SENP6, SENP7, SEPTIN10, SEPTIN2, SEPTIN3, SEPTIN4, SEPTIN7, SETBP1, SETD4, SETD5, SETD9, SETDB1, SETMAR, SF1, SGIP1, SGSM2, SH3GL2, SH3GLB1, SHFL, SIGIRR, SIK3, SIPA1L2, SKA1, SLAIN1, SLC11A2, SLC12A9, SLC13A5, SLC25A14, SLC25A15, SLC25A36, SLC29A2, SLC30A6, SLC35F6, SLC38A4, SLC38A9, SLC39A11, SLC39A3, SLC39A9, SLC50A1, SLC7A6, SLC7A8, SLC9D1, SLCO1A2, SLFN13, SLMAP, SLTM, SMAD5, SMARCA1, SMC4, SMCHD1, SMOC2, SMUG1, SNCA, SNCAIP, SNCB, SNRK, SNRPN, SNTB2, SNTG2, SNX14, SOCS4, SORBS2, SORD, SOS1, SOS2, SP110, SP3, SPAST, SPATA13, SPATA6, SPATS2L, SPG21, SPG7, SPIDR, SPIN3, SPOPL, SPOUT1, SPRING1, SPTBN4, SPTBN5, SRP19, SRP9, SRSF11, SSBP2, SSBP4, SSH3, ST3GAL3, ST3GAL5, ST3GAL6, STAG1, STARD3NL, STAT6, STAU1, STAU2, STEAP2, STK10, STPG1, STRIP1, STX16, STX2, STX3, STXBP6, SUN1, SUOX, SUPT20H, SVIL, SWI5, SYCP2L, SYNE4, SYT9, TACC1, TACC2, TADA2A, TAF1C, TANGO2, TARBP2, TARDBP, TASOR2, TASP1, TATDN1, TATDN3, TBC1D16, TBC1D20, TBC1D5, TBC1D7, TBCD, TBCK, TBK1, TBL1XR1, TCF20, TCF25, TCF4, TCF7L2, TCOF1, TDRD3, TEAD4, TEDC1, TESC, TEX22, TFDP1, TFPI, THADA, THAP6, THSD7B, TLCD5, TLE1, TM2D2, TMBIM6, TMC6, TMCC1, TMEM106C, TMEM108, TMEM116, TMEM134, TMEM14B, TMEM161A, TMEM161B, TMEM191C, TMEM218, TMEM254, TMEM255B, TMEM260, TMEM39B, TMEM52, TMEM9B, TMF1, TNFRSF12A, TNPO2, TOM1, TOM1L2, TOMM40L, TOP1MT, TOP3A, TOP3B, TOP6BL, TOR1AIP2, TOR3A, TP53I11, TPD52, TPD52L1, TPST1, TPST2, TRABD2A, TRAF3, TRAPPC2, TRAPPC6B, TRDMT1, TRIM16, TRIM37, TRIM39, TRIM41, TRIM45, TRIT1, TRMT10B, TRMT2B, TRMU, TRNT1, TRPC1, TSC1, TSC22D2, TSEN15, TSEN2, TSEN34, TSGA10IP, TSLIG1, TSNARE1, TTC23, TTC33, TTC38, TTC7A, TTI1, TTLL4, TTLL7, TUBB6, TUBD1, TUBG2, TULP1, TVP23A, TVP23C-CDRT4, TWF1, UBE2B, UBE2F, UBE2G1, UBE3A, UBIAD1, UBR4, UBXN11, UCHL1, UCHL5, UEVLD, UGGT1, UMAD1, UNC13A, UNC5D, UNC79, UNK, UPP1, USH1C, USP10, USP13, USP21, USP3, USP5, VAPB, VCF1, VEPH1, VEZT, VIL1, VPS13D, VPS28, VSIG10, VWDE, WASHC3, WDFY2, WDR11, WDR19, WDR20, WDR25, WDR37, WDR6, WDR62, WHRN, WIZ, WNK1, XPNPEP1, XRCC3, XRRA1, YIPF6, YPEL3, YTHDF2, ZBED11, ZBTB10, ZBTB46, ZC3H11A, ZCCHC10, ZFP1, ZFP30, ZFP82, ZFP90, ZFR, ZFR2, ZFTA, ZFYVE27, ZHX3, ZKSCAN7, ZMAT4, ZMYM1, ZMYM5, ZMYND8, ZNF106, ZNF112, ZNF133, ZNF138, ZNF182, ZNF189, ZNF195, ZNF23, ZNF232, ZNF236, ZNF250, ZNF266, ZNF268, ZNF273, ZNF276, ZNF283, ZNF3, ZNF30, ZNF300, ZNF334, ZNF345, ZNF384, ZNF410, ZNF415, ZNF418, ZNF431, ZNF444, ZNF462, ZNF507, ZNF518A, ZNF519, ZNF529, ZNF532, ZNF548, ZNF559, ZNF605, ZNF611, ZNF638, ZNF639, ZNF655, ZNF664, ZNF678, ZNF692, ZNF7, ZNF706, ZNF711, ZNF717, ZNF764, ZNF766, ZNF772, ZNF778, ZNF782, ZNF783, ZNF789, ZNF808, ZNF813, ZNF827, ZNF83, ZNF875, ZNF91, ZNG1F, ZSCAN31, ZSCAN9, ZSWIM8, ZSWIM9
